Gene lists read by software from the paper's tables and supplementary files (Rummagene). Names were converted to human gene symbols, whatever the organism studied; row order is not kept.

Genes (6): SLC5A1 SLC5A10 SLC5A11 SLC5A2 SLC5A4 SLC5A9
Column: RA-010-C9RA08706K.nxml--Protein
Caption: tissue distribution, substrates, and encoding genes of the discussed SGLT proteins are provided in **Table 1**  Genes, substrates and tissue distribution of SGLT proteins42SGLT1SGLT2SGLT3SGLT4SGLT5SGLT6

Paper: PMC9048284
